Paper: PMC12804619
Gene lists read by software from the paper's tables and supplementary files (Rummagene). Names were converted to human gene symbols, whatever the organism studied; row order is not kept.

Column: mmc1.pdf-9-Target; mmc6.pdf-25-Target
Genes (7): KLF6 TBX21 LGALS9 CYP1A1 IL17A IL10 RORC

Column: mmc4.xlsx-Pre-menopausal_HS-Symbol; mmc5.xlsx-AIH_Pre-menopausal-Symbol
Genes (655): CDC26 PIK3C3 SOCS5 LAMTOR1 PRKCB ADAR PTPN6 ANGPT2 SLAMF7 IL1R1 SIGLEC5 GZMH IL7 PLCB3 PSMA3 SELPLG SLC7A5 PRKCD MTOR RPL23 AFDN CCR8 PPARD KLRG1 PNOC STAT5B PTGER4 CXCL1 TRAF5 LAMP2 TGIF2 IL2RB MPC2 SERINC3 IGF1R TLR2 S100A12 CX3CR1 HSPA9 IL13 NMT1 JAK2 HLA-DRA FOXP3 TRIM25 PHGDH NOTCH2 CD7 CD247 HK3 DOCK2 IL2RG CD209 BID CCR7 NDUFAB1 IL12B CD276 ICOSLG CCL8 DECR1 PCCA MID1IP1 CXCL14 SPIB PPT2 DHFR2 CXCL13 CD6 VAV1 SHMT1 ALDOA PRICKLE3 IL19 SMAD2 EGF GLS2 JUNB UQCRQ SLC2A2 PRDM1 PTGER2 LAMP1 NCR3 UBE2F CCR5 PIK3R2 CD86 NDUFA6 RDH10 ICAM1 NEDD8 IL18 ACVR2A STAT1 NFKB2 CTNNA1 CCL1 COX7C SLC2A11 CALM1 SLAMF6 ERAP2 CSF3R PCK2 OAS2 MAP3K14 IL18BP GNLY ATG7 IL6 IL27 MMP2 LAT IL22 ID2 TRIM26 TIMP1 IL20 CSF2RA NRF1 CCNC IFIT2 OPA1 CD244 TNFRSF18 CARD10 MS4A2 AREG TYROBP HAVCR2 CXCL2 PTGDR2 LAIR1 GADD45B AURKA TPR BUB1 MAML2 RBX1 CD84 HDC WAS GART PDGFRA SH2D1A PTK2B IFNGR1 COXFA4 KLRK1 MAPK3 CLDN3 PRKAB2 CYBB IL24 COX6B1 CPA3 MICOS10 RPL3 PSMA6 CCL13 GRK2 LILRA1 CD33 DAP3 BTBD6 XAF1 IFI30 USP18 CD38 CD3E PECAM1 ACSL5 SERINC1 IL38 CCL22 STAT5A CXCL9 CD69 MTHFD1 MAML3 FASLG NRL PSAT1 ATP5MG NOD2 NCAPD2 SMC2 CCL15 ATP5PD CD96 MTHFS HADHB SDHB ACVR1B JUN ENTPD1 LEFTY1 CASP3 TGFB1 TRIM31 CD8A CHMP4A NFATC1 HDAC7 IFNG IL17C CPT1A SMAD3 IL6R CD40LG CD3D IRF3 PLCB2 ACADVL FKBP1A C3 CD22 STAT4 GOT1 TNFRSF4 ALDH1L1 IL36B LCK IL25 PARP1 OXSM MAF SOS2 VAV3 TGFBR1 MTCP1 NEK2 CD4 CISH GATA3 IL2 KLRB1 PFKP USP15 ALDH8A1 LAG3 TNFRSF10B IL37 MAGED1 MS4A4A FPR1 SP100 RAG2 HLA-DRB1 SGK3 GPI UQCR10 OASL IL9 LTB LILRB2 CXCR5 CBR4 SLC25A20 NR3C1 CLDN4 IL17F IL7R VSIR IL15 CDKN1A IL23A CCL11 UBA5 PPARA DDIT4 CS COX19 HLA-DQA1 CEACAM1 CSF3 MCAT FOXO1 AKT1 NDUFB9 CCR6 GRPEL1 TRIM22 HDAC8 CD28 MDFIC TRAF6 IL26 STAT6 ATP5MF CCL24 TICAM1 LDHC CXCL16 PROCR CCL7 FH CXCR3 NME1 TNF TP53 NCAM1 IL36A NFATC2IP NKG7 IDO2 PPP2R5D DUSP1 NDUFA1 HMGCR ACOT2 IL3RA EGR1 CCL16 CXCL8 ALDH1L2 BCL6 CTNND1 LILRA5 ARAF IL3 GZMM MKI67 RORC CD1A IL11 COX6C RUNX3 SMURF1 RORA MAX CD80 IL1RN IDH3A CD99 LEF1 GZMA MAPK12 LNX1 IRF9 FLCN PKM PTPRC STAT2 IKZF4 PYCR1 PLA2G4B IFI35 TRAF3 ISG15 TNFRSF9 GRK4 TOLLIP TLR4 IRF7 MFN2 IFIT1 PDCD1 MT2A IL21R ENTPD2 ALDOC CCL26 SMARCA4 FOS CCL20 BATF3 HIF1A CPT1B PSMB10 IL5 CCL25 AHR CCL2 NDUFA2 PDK3 PPAT CD300E TSC2 CCR2 SOCS4 NCR2 RELA TOX CIITA CD274 RIMKLA TNFRSF17 DGLUCY TNFRSF11A IL4 NCOR2 CD160 TRIM34 MYL9 CCL19 CXCL12 IL1B LDHA PTCD1 LILRB3 TFDP1 TFAM ACACA ITGB2 PPARGC1A CD14 TRIM33 PSMA2 FASN TOMM6 IDO1 DIABLO BCL2 ATP6V1F PGK1 SIK1 MIF SEC22B CDC42 CMKLR1 JAK1 TRIM10 PYCR2 KLRD1 CXCL5 MAP3K7 CRLF2 FAS NPRL3 PDK1 SLC27A3 TREM1 MS4A1 IL36RN CCR4 PTGS1 PDHA1 TET2 TRAT1 IFNGR2 OMA1 NCR1 LILRB4 KLRF1 TERT COX7A2 CD19 STAM MTHFD2 CD40 SH3BP2 TKT IL4R IL10 IL33 ZBTB16 TCF7 GFM1 RAI1 TNFSF9 IL23R IL21 PML AKT2 STK11 CTLA4 SERPINB9 NAA20 DLL1 NFIL3 NOTCH1 LPAR6 PIK3R3 PSPH PDPN SOCS2 TGFBR2 RPTOR TIGIT TIMM17A KYAT1 EOMES ADD1 IL6ST CHMP3 IFNB1 MR1 DVL2 NME2 CD163 CD300LF IL17A DHRS4 IL36G CD8B RARG BCL2L1 HK2 GLS LTA OAT IRF4 CCL28 GZMK CTSW PPP3CA SRR CLDN23 CLCF1 APC TLR9 NCAPH CXCL6 FCAR ALDH3A2 PDCD1LG2 SLC2A1 CD68 PFKFB4 IL12A CEACAM3 PTGS2 GZMB MAP2K2 IL10RA CD3G NT5E CCL5 MMP9 COX16 CLDN1 CTNNB1 RDH14 SKP1 CCL23 ITGAM PRF1 NCAPG2 CTSD CMIP HACD4 NFAT5 ZAP70 SCD CCL17 OAS3 TAOK2 CXCL10 CCL14 IL12RB1 MTHFR TIMM23 PPIA ACSF2 IL32 PYCR3 COLEC12 HLA-E IL12RB2 TFRC CX3CL1 IKBKE CCL27 CXCL11 STAT3 TBX21 IKZF2 RNASEL MTHFD1L NFKBIA IRF1 CD300C TFB2M EBI3 IL31 IFIT3 CXCL3 SLC3A2 CXCR6 CCL18 CKAP5 IL16 HSD11B1 ACVR1C HSPE1 IL1A GNAI2 GFER IFNAR1 MDH2 CD27 ADORA2A CXCR4 CREB1 TYK2 RAE1 CD9 COX7B CD1D IRF6 SRC FOSB LIF BLK CASP8 IL2RA RDH5 SHMT2 ACTN1 SERINC4 MYC FYN CCL21 PGAM1 OAS1 CD200 UBE2I FCRL2 IRF8 PLCG1 ATG14 COX5B COX4I1 PFKL IFNA1 GNG10 RAC2 SGO2 IFITM3 CLDN7 CSF2 TNFSF13B ICOS JAG1 BATF IRF5 PIK3R1 SLC25A6 WDR45 PIDD1 SELL B3GAT1 UBE2V1 TCL1A FNIP1 MX1 NSD2 MAP2K7 IFI6 NBL1 RARB ACAD10 SMAD5
